Paper: PMC6075738 (part 4 of 18)
Gene lists read by software from the paper's tables and supplementary files (Rummagene). Names were converted to human gene symbols, whatever the organism studied; row order is not kept.

Column: NIHMS977848-supplement-6.xlsx-Pure_Seminomas_to_PureEmbryonal-Unnamed_1
Caption: we defined a ranked series of miRNAs that distinguish seminoma, EC, and other NSGCTs (**Table S5**)
Genes (1820): AARD ABCA5 ABCA7 ABCB5 ABCC10 ABCC12 ABCC4 ABCD2 ABCD4 ABCG4 ABCG5 ABHD14A ABHD14B ABHD16A ABHD6 ABI1 ABL2 ABLIM3 ABRAXAS1 ACADS ACE ACOT12 ACTG2 ACVR1 ACVR1B ADAM21 ADAM23 ADAM32 ADAM8 ADAMTS14 ADAMTS19 ADAMTS8 ADAMTSL3 ADAMTSL4 ADCY1 ADCY7 ADD2 ADGRA3 ADGRL1 ADTRP AFAP1L1 AFDN AFTPH AGAP5 AGAP6 AGBL2 AGGF1 AGPAT4 AHDC1 AHI1 AHNAK AICDA AIM2 AJM1 AJUBA AK5 AK7 AKAP11 AKAP12 AKAP13 AKAP5 AKAP7 AKAP9 ALG1L2 ALK ALKBH2 ALPK3 ALX4 AMMECR1L ANAPC4 ANAPC7 ANGEL1 ANKRD12 ANKRD2 ANKRD26 ANKRD27 ANKRD36 ANKRD36B ANKRD52 ANO3 AP1G2 AP1M1 AP3B2 AP3M2 AP4B1 AP4S1 APBB2 APC APCDD1 APH1B APLP1 APOL6 AQP6 ARB2A AREL1 ARHGAP12 ARHGAP21 ARHGAP27 ARHGAP28 ARHGEF1 ARHGEF33 ARID5B ARPP19 ARRDC4 ARVCF ASAH1 ASAP2 ASAP3 ASB2 ASB7 ASTN1 ASXL1 ATAD2 ATG14 ATG2A ATG2B ATM ATOH7 ATOSA ATP2A1 ATP2B1 ATP2B2 ATP4A ATP7A ATP8A1 ATP8B3 ATP9B ATR ATRN ATXN1 ATXN2 ATXN7 AWAT2 AXDND1 B3GAT2 B3GNT8 B3GNT9 B4GALNT1 BACH1 BAG3 BAG5 BAHD1 BAIAP3 BAMBI BANK1 BBS10 BBS4 BBS5 BCAP29 BCAT2 BCDIN3D BCL7A BEND4 BEND6 BHLHE22 BICD2 BICDL1 BICRAL BLK BLOC1S3 BLZF1 BMERB1 BMF BMI1 BNC1 BNC2 BNIP2 BNIP5 BRD10 BRSK1 BRWD1 BSN BST1 BTAF1 BTBD17 BTBD3 BTBD7 BTBD8 BTBD9 BTNL9 BTRC BUB1B C14orf39 C15orf61 C17orf67 C19orf44 C1QL4 C1orf115 C1orf74 C22orf39 C2CD3 C2orf42 C2orf76 C5 C6orf163 C6orf52 C6orf89 C7orf25 CA13 CA3 CABYR CACNA1G CACNA2D2 CACNA2D3 CACNB3 CACUL1 CADM4 CALN1 CAMK2A CAMK2D CAMK2G CAMP CAPN13 CAPN14 CAPN3 CARD8 CARF CARMIL3 CATSPERE CATSPERG CBLB CBX2 CBX4 CC2D2B CCDC117 CCDC148 CCDC171 CCDC181 CCDC191 CCDC88A CCDC92 CCND2 CCNG2 CCNI2 CCNY CCP110 CCSER2 CD160 CD164 CD19 CD200R1 CD207 CD226 CD28 CD33 CD38 CD3G CD40LG CD47 CD6 CD83 CD96 CDAN1 CDC42BPA CDC42SE2 CDCA7 CDH12 CDH2 CDH24 CDK2AP1 CDK5R1 CDKAL1 CDKN2B CDO1 CDS2 CDX1 CDYL CEACAM6 CEBPA CEBPG CELF6 CELSR1 CEP120 CEP19 CEP290 CERS5 CERS6 CES3 CETP CFAP161 CFAP206 CFAP20DC CFAP210 CFAP36 CFAP43 CFAP44 CFAP47 CFAP58 CFP CGB7 CGGBP1 CHAT CHD2 CHD6 CHD7 CHD9 CHMP1B CHMP7 CHN1 CHN2 CHRFAM7A CHRNA10 CHST2 CIC CIMAP3 CIMIP2B CIZ1 CLDN15 CLDN19 CLEC4D CLEC4F CLEC6A CLHC1 CLIC5 CLIP3 CLMN CMTR1 CNIH2 CNNM3 CNR1 CNTLN CNTN3 CNTN4 CNTRL COL17A1 COL22A1 COL23A1 COL6A6 COLGALT1 COMMD3 COQ6 CPAP CPEB1 CPEB2 CPEB3 CPLANE1 CPN1 CPNE9 CPS1 CRBN CRHBP CRTC3 CSAD CSGALNACT2 CSMD1 CSMD3 CSNK1E CSNK1G1 CSRNP2 CT45A1 CTAG2 CTXN1 CUL9 CUX2 CXCL14 CXCL9 CXCR4 CXCR6 CYP26B1 CYP2C8 CYP2F1 CYP2R1 CYP2U1 CYP46A1 CYP4X1 CYP7A1 CYS1 CYTH1 DACH2 DAPK1 DAPP1 DCAF4L1 DCAF4L2 DCAF5 DCAF6 DCAF8L1 DCANP1 DCHS1 DCLK2 DCLK3 DCST2 DCUN1D4 DDHD1 DDHD2 DDIT4L DDX4 DDX53 DDX6 DDX60 DEDD2 DEFB124 DEFB126 DENND10 DENND4A DENND5B DEPDC7 DGAT2 DGAT2L6 DGCR2 DGKD DHFR2 DHPS DIP2A DIP2C DIPK1A DISP2 DKKL1 DLK2 DMC1 DMRT1 DMTF1 DMXL2 DNAAF3 DNAAF4 DNAAF9 DNAH1 DNAH10 DNAH5 DNAH8 DNAI1 DNAJB2 DNAJC13 DNAJC22 DNAJC28 DNASE1L3 DNHD1 DNMBP DOCK11 DOCK8 DOK1 DOK3 DONSON DOP1B DOT1L DPH7 DPP10 DPY19L2 DPYS DPYSL5 DQX1 DRC2 DSG4 DST DTD2 DTHD1 DUOX1 DUSP18 DUSP19 DUSP22 DVL3 DYNAP DYRK1A DYRK1B DZIP1L DZIP3 E2F2 ECT2L EDAR EFCAB7 EFEMP1 EFHB EFHC1 EFNA3 EFNA4 EGLN1 EHBP1 EHD3 EID2B EIF4ENIF1 EIF4G3 ELAVL2 ELL ELMO1 ELMO2 ELOVL3 ELOVL6 EML4 EML5 EML6 EMX1 ENC1 ENHO ENKUR ENTPD1 ENTPD5 ENTREP3 EOGT EPB41L2 EPB41L4A EPHA7 EPM2A EPX ERCC6 ERMARD ESPNL ESRRG ETAA1 ETFBKMT ETV5 ETV7 EVC EXD2 EXOC2 EXOC6 EXOC8 EYS FABP7 FAIM2 FAM117B FAM124B FAM135B FAM171A2 FAM177B FAM186A FAM186B FAM20B FAM221A FAM222B FAM227B FAM47E FAM53A FAM53B FAM9B FANK1 FARP2 FBLN5 FBXL2 FBXL5 FBXO10 FBXO41 FBXO43 FBXO45 FBXO46 FBXO6 FBXW2 FCHO1 FCHSD2 FCMR FCRL1 FCRL2 FCRL3 FCRL6 FCRLA FGD3 FGD5 FGF13 FGF9 FIG4 FMN2 FMNL3 FMO3 FNBP1L FNDC5 FNDC7 FOCAD FOLR1 FOXD2 FOXI1 FOXN2 FOXO1 FOXR2 FPGT FRMD6 FRY FRZB FSD1 FSD1L FTHL17 FUCA1 FUT8 FYB1 FYTTD1 G2E3 G6PC1 GAB2 GABRA3 GABRE GAL3ST1 GALC GALNT1 GALNT16 GARIN1A GAS2L1 GATAD2A GATAD2B GBA3 GCA GCAT GCK GCNT1 GCOM1 GDI1 GDPD4 GET1 GFI1 GFM2 GGPS1 GHRL GIP GKAP1 GLCE GLIPR2 GLIS3 GLRA2 GLYATL1 GLYATL2 GMEB2 GMPR GNA14 GNAO1 GNAT2 GNE GOLGA2 GOLGA3 GOLGA6L10 GOLGA6L9 GOLGA8A GPAT2 GPAT4 GPATCH11 GPD2 GPHA2 GPR137B GPR151 GPR155 GPR161 GPR174 GPR18 GPR39 GPR4 GPR55 GPR61 GPR82 GPRASP1 GPRIN3 GRAMD1C GRAMD4 GRIN3A GRM1 GRM2 GSTA4 GXYLT1 GXYLT2 GYS2 GZMK H1-2 H2AC14 H2AC16 H2AC4 H2AC6 H2AC8 H2BC13 H2BC14 H2BC5 H3C1 H3C10 H3C3 H4C4 HABP4 HACD4 HCFC2 HCN1 HCN4 HDAC6 HDAC9 HDC HEATR5B HECA HECTD4 HECW2 HERC5 HERPUD2 HFM1 HGSNAT HHEX HIVEP1 HLCS HLF HMG20A HNRNPUL1 HOXB7 HPCA HPD HPS4 HPX HSF2 HSPBAP1 HTR1B HTR6 HTR7 HUNK HVCN1 ICAM4 ICE2 ID4 IDS IER3IP1 IER5 IFI16 IFIH1 IFIT5 IFNAR2 IFNG IFT172 IFT80 IGF1 IGIP IGSF22 IGSF5 IGSF6 IKZF1 IKZF2 IKZF3 IL12B IL16 IL18RAP IL22RA1 IL2RB IL4R INPP4A INPP5E INPPL1 INSC INSM2 INSYN2B INTS15 INTS6 INTS8 INTS9 IPCEF1 IQCF1 IQCF5 IQCH IQCN IQUB IRF4 IRF9 IRGQ IRX1 IRX5 IRX6 ITIH4 ITM2C ITPKC ITPRIP JCAD JOSD1 JUP KANK1 KANK3 KANK4 KAT2B KATNAL1 KATNBL1 KBTBD4 KCNA2 KCNA3 KCNB2 KCNC1 KCNH3 KCNH7 KCNIP2 KCNJ10 KCNJ12 KCNK10 KCNK13 KCNN3 KCNRG KCNS1 KCNV2 KCTD10 KCTD19 KHNYN KIAA0232 KIAA0319 KIAA0513 KIAA1328 KIF21B KIF25 KIF26A KIF7 KIFAP3 KIT KLF12 KLF7 KLHL10 KLHL15 KLHL24 KLK2 KLK5 KLLN KMT2A KMT2E KNTC1 KRCC1 KREMEN1 KSR2 L3MBTL2 LANCL1 LANCL2 LAX1 LBH LCA5L LCLAT1 LCMT2 LCOR LDHAL6A LDLRAD3 LGALSL LHB LHFPL2 LHFPL3 LIFR LIG1 LIG4 LIN7B LINGO2 LINS1 LIPT1 LIX1L LMO2 LNPK LOC728392 LOXL2 LPIN1 LPIN2 LRAT LRRC36 LRRC37B LRRC49 LRRC4B LRRC7 LRRIQ1 LSM14A LUZP4 LY75 LY9 LYG2 LYSMD4 LYST LZTS1 M1AP MACROH2A2 MAG MAGEA10 MAGEA4 MAGEA8 MAGEA9B MAGEB1 MAGEB16 MAGEB18 MAGEB2 MAGEC1 MAGEC2 MAGEC3 MAN2A2 MANEA MAP1A MAP3K12 MAP3K14 MAP3K19 MAP3K5 MAP3K8 MAP4K4 MAP7D2 MAPDA MAPKBP1 MARF1 MAST1 MAST3 MATCAP2 MAU2 MBP MCM9 MCMDC2 MCOLN1 MCOLN2 MDGA2 MECP2 MEF2D MEGF9 MEIOB MESP2 METTL4 METTL8 MEX3A MEX3B MFAP3L MGAT3 MGAT4A MGAT5 MGAT5B MIA MIA2 MICAL1 MICAL3 MICU1 MINAR1 MINDY3 MLLT3 MLNR MME MMP16 MMP2 MMP25 MMS19 MNX1 MOB1B MON1A MRGPRX3 MRTFB MS4A1 MS4A12 MSC MSH4 MSL2 MSX2 MTCP1 MTERF2 MTFMT MTHFSD MTMR10 MTMR14 MTMR3 MTMR7 MTURN MTUS2 MUC21 MUCL3 MUS81 MVB12B MVK MXD4 MYB MYBL1 MYCL MYH4 MYO15B MYO16 MYO1B MYO3B MYO5A N4BP2L2 NAA11 NAA40 NAB2 NABP1 NACAD NAE1 NAIP NALCN NALF2 NANOS1 NANOS3 NAPB NAPSA NAV1 NBAS NBPF1 NBPF14 NBPF15 NBPF3 NBPF9 NCK2 NCKAP1 NCKAP5L NCOA6 NCOA7 NCR3 NECAB1 NECAB3 NEDD4 NEIL2 NEK1 NEK5 NELL1 NELL2 NENF NETO2 NEURL1 NEUROG1 NFASC NFIB NFS1 NIN NISCH NKAIN2 NKAIN4 NKIRAS1 NKPD1 NKRF NKX2-2 NLRC5 NLRP1 NLRP14 NLRP9 NME9 NMUR1 NPAT NPBWR1 NPFF NPHP1 NPY1R NPY5R NR1D2 NR2C2AP NR3C2 NR4A1 NRCAM NRG2 NRG3 NRL NRXN2 NT5C2 NT5DC3 NTAN1 NTRK3 NUBPL NUDT11 NUDT17 NUTM2A NUTM2D NXPH4 OC90 ODF2 ODR4 OGA OGT OPHN1 OPRK1 OR2B6 OR2C3 OR2L2 OR4F29 OR7E24 ORC3 ORMDL3 OSBPL3 OTOF OTUD3 P2RY10 P2RY12 P2RY13 P2RY4 P3H2 PABIR3 PABPC5 PACC1 PADI2 PAG1 PAK5 PALM3 PAN2 PARD6G PARP15 PARP16 PASD1 PASK PATZ1 PBLD PBX2 PBXIP1 PCGF5 PCMTD1 PCSK1N PCYOX1 PCYOX1L PDCD1 PDCD4 PDE2A PDE3B PDE4B PDE8A PDIK1L PDP1 PDPN PDXP PEX11A PEX11B PFKM PGBD2 PGLYRP4 PHF13 PHF21A PHLDB3 PHOX2A PHTF2 PIANP PIAS1 PIAS3 PIBF1 PIGH PIGP PIK3C2B PIK3CD PIK3CG PIK3R2 PIK3R3 PIP4K2A PIP4P2 PIP5K1B PIWIL1 PIWIL4 PKD1L2 PLA2G2D PLB1 PLCD4 PLCE1 PLCG2 PLCXD2 PLEKHA1 PLEKHA2 PLEKHA7 PLEKHD1 PLEKHG4 PLEKHG7 PLEKHH1 PLEKHM3 PLPP4 PLPPR2 PLXNA2 PMS1 PNLDC1 PNMA1 PNMA8A PODXL2 POGLUT1 POGZ POLH PON3 POPDC1 POTEG POU2F2 PPARD PPARG PPFIA3 PPIL2 PPM1A PPM1J PPM1M PPOX PPP1R12C PPP1R13B PPP1R14C PPP1R18 PPP1R3B PPP1R3D PPP2R5B PPP3CC PPP4R3C PPP4R4 PRAME PRCD PRDM1 PRDM2 PRELP PREX1 PRIMA1 PRKAG1 PRKD2 PRODH PROSER3 PRPH2 PRR12 PRR15 PRR18 PRRT3 PRSS53 PRUNE1 PRX PRXL2A PSD PSD2 PSD4 PSKH2 PSORS1C2 PTH2 PTH2R PTHLH PTK2 PTK2B PTPN22 PTPN3 PTPRC PTPRS PTPRT PUDP PUS10 PVRIG PXDC1 PXDNL PYGO2 PYHIN1 QRFP R3HDM1 RAB11FIP5 RAB22A RAB29 RAB36 RAB4B RAB6B RACGAP1 RAD51AP2 RAI1 RALGAPA1 RALGPS1 RANBP17 RAP1GDS1 RAPGEF2 RAPH1 RARB RASD1 RASGRF1 RASGRP1 RASL10B RASSF2 RAVER2 RBL2 RBM11 RBM20 RBM24 RBM46 RBM48 RBM5 RBMXL2 RBMXL3 RC3H1 RCBTB2 RD3 REC114 REDIC1 REM1 RET RETREG2 RETREG3 REV3L RFESD RFFL RFPL4A RFPL4B RFX5 RFX6 RFXAP RGL4 RGS20 RHD RHEX RHOBTB3 RIBC1 RIC8B RNASE10 RNF103 RNF123 RNF144A RNF146 RNF17 RNF170 RNF180 RNF182 RNF214 RNF216 RNF31 RNF43 RNFT2 RNPEP RORB RP1L1 RPA1 RPL10L RPP30 RPRD2 RPRM RPS6KA3 RPS6KA5 RSBN1 RSPH10B2 RTBDN RTL10 RTL4 RTN1 RTN2 RTN4RL1 RUBCN RUSC1 S100A1 S100Z SACS SAMD11 SAMD5 SAMTOR SANBR SAXO2 SAXO5 SAXO6 SAYSD1 SBK1 SBNO2 SCAI SCAMP5 SCAPER SCN11A SCN2A SCN8A SCPEP1 SCUBE3 SCYL3 SDC2 SEC16A SEC16B SEC31B SEC61A2 SECISBP2L SELENOS SEMA4A SEMA4F SEMA4G SENP5 SERTAD2 SESTD1 SETD1A SETD4 SETDB2 SFI1 SFMBT1 SFR1 SFTPB SH2D1A SH2D4B SH2D6 SH3BGR SH3BP1 SH3BP5L SHD SHE SHFL SHH SHOC2 SIAE SIDT2 SIGLEC8 SIK2 SIPA1L2 SIPA1L3 SIRAL2 SIRPG SIX2 SIX5 SKAP2 SLA2 SLAIN2 SLAMF6 SLAMF7 SLC12A5 SLC12A6 SLC17A7 SLC18A2 SLC22A5 SLC25A12 SLC25A17 SLC26A3 SLC26A7 SLC28A3 SLC35A1 SLC35A2 SLC40A1 SLC43A1 SLC45A3 SLC4A11 SLC4A8 SLC5A7 SLC60A1 SLC6A5 SLC7A4 SLC9A5 SLC9B1 SLC9B2 SLF2 SLFN5 SLITRK2 SMAD3 SMAD9 SMARCA2 SMCHD1 SMIM8 SMPDL3A SMYD3 SNAP29 SNAP91 SNAPC2 SNCA SNORC SNRK SNTN SNX1 SNX10 SNX16 SNX29 SNX31 SOAT2 SOCS4 SOS1 SOSTDC1 SOX12 SOX17 SP3 SPAG6 SPATA31C1 SPATA31E1 SPATA9 SPATS2 SPDYC SPECC1L SPEF2 SPEN SPESP1 SPG11 SPG21 SPMIP4 SPTBN4 SPX SRBD1 SRD5A3 SRGAP1 SRRM5 SRSF12 SSUH2 ST3GAL2 ST3GAL3 ST6GALNAC1 ST6GALNAC3 ST7L ST8SIA1 STAC3 STAT1 STAT2 STIM1 STK17A STK3 STK31 STK36 STK38 STK39 STK4 STON2 STOX1 STRA6 STRADA STRIP2 STRN4 STX2 STX6 STXBP5 STXBP6 SUCLG2 SUFU SUGCT SUMF1 SUSD4 SUSD6 SV2B SYCP2 SYMPK SYNGAP1 SYNM SYT16 SYT2 SYT9 SYTL4 SYTL5 SZT2 TAC3 TAF5 TAF9B TAGLN3 TAMALIN TANC1 TANC2 TAOK2 TAT TBC1D1 TBC1D14 TBC1D17 TBC1D20 TBC1D2B TBC1D5 TBCC TBL1X TBL2 TBPL2 TCAP TCHP TCL1A TCL1B TCP11L1 TDRD10 TDRD12 TDRD5 TDRD7 TDRKH TEAD2 TEDDM1 TENM1 TENT5C TEP1 TERF2IP TESPA1 TET2 TEX2 TEX261 TFAP2A TFDP3 TGIF2LX THADA THAP8 THEMIS THNSL1 TIFAB TLK1 TLN2 TLR10 TLR6 TLX2 TMCC2 TMED8 TMEM106B TMEM123 TMEM131 TMEM131L TMEM132A TMEM145 TMEM14A TMEM156 TMEM169 TMEM17 TMEM170B TMEM178A TMEM260 TMEM51 TMEM60 TMIGD2 TMOD1 TMOD4 TMTC4 TNFRSF13C TNFRSF19 TNFRSF25 TNPO2 TOX TOX2 TP53INP1 TPH1 TPP1 TPTE2 TRAK2 TRAM1L1 TRAM2 TRANK1 TRAPPC6A TRAPPC9 TRAT1 TRIL TRIM13 TRIM17 TRIM2 TRIM3 TRIM6 TRPC5 TRPM6 TRPM7 TSEN34 TSHR TSHZ3 TSN TSPAN14 TSPY4 TSPYL6 TTBK1 TTBK2 TTC24 TTC28 TTC3 TTC33 TTC7A TTL TTLL3 TUBA4B TUBB8 TUBGCP2 TUBGCP5 TUBGCP6 TUFT1 TULP4 TXK TXLNB TXNDC15 TYK2 UBA3 UBD UBE3B UBN1 UBQLN4 UBQLNL UBR1 UGT2B15 UHRF2 ULK1 ULK3 UNC45B UNC79 URB1 USP20 USP3 USP46 USP6 USP8 UTRN UTS2B VAMP4 VARS2 VASH1 VAV1 VIRMA VMA21 VN1R5 VPS13A VPS16 VPS37D VPS39 VPS50 VPS8 VRK3 VWA5B2 WASF1 WDPCP WDR17 WDR35 WDR47 WDR48 WDR5B WDR62 WHAMM WNK4 WNT2B XAGE1B XKR9 XRN1 YAF2 YPEL1 YPEL2 YPEL4 YPEL5 ZAN ZAP70 ZBBX ZBTB18 ZBTB21 ZBTB35 ZBTB38 ZBTB39 ZBTB43 ZBTB44 ZBTB7B ZC3H14 ZC3H6 ZCCHC2 ZCWPW1 ZCWPW2 ZEB1 ZFP14 ZFP2 ZFP28 ZFP30 ZFP37 ZFP62 ZFP69B ZFP82 ZFP90 ZFTA ZHX1 ZHX2 ZHX3 ZMAT1 ZMIZ1 ZNF10 ZNF112 ZNF135 ZNF14 ZNF140 ZNF142 ZNF148 ZNF155 ZNF160 ZNF175 ZNF177 ZNF181 ZNF182 ZNF184 ZNF197 ZNF2 ZNF211 ZNF214 ZNF224 ZNF225 ZNF226 ZNF227 ZNF229 ZNF230 ZNF233 ZNF234 ZNF235 ZNF236 ZNF24 ZNF248 ZNF264 ZNF266 ZNF274 ZNF28 ZNF280C ZNF280D ZNF285 ZNF292 ZNF30 ZNF302 ZNF304 ZNF331 ZNF333 ZNF337 ZNF33A ZNF341 ZNF345 ZNF347 ZNF382 ZNF383 ZNF385A ZNF396 ZNF404 ZNF407 ZNF414 ZNF417 ZNF418 ZNF419 ZNF428 ZNF43 ZNF432 ZNF436 ZNF446 ZNF45 ZNF451 ZNF461 ZNF470 ZNF471 ZNF490 ZNF491 ZNF497 ZNF518B ZNF526 ZNF527 ZNF528 ZNF529 ZNF530 ZNF540 ZNF543 ZNF546 ZNF547 ZNF548 ZNF549 ZNF550 ZNF557 ZNF565 ZNF566 ZNF568 ZNF569 ZNF570 ZNF571 ZNF575 ZNF577 ZNF582 ZNF583 ZNF597 ZNF599 ZNF606 ZNF607 ZNF610 ZNF624 ZNF627 ZNF638 ZNF641 ZNF654 ZNF658 ZNF664 ZNF665 ZNF671 ZNF705A ZNF705D ZNF709 ZNF71 ZNF737 ZNF763 ZNF766 ZNF773 ZNF79 ZNF80 ZNF805 ZNF81 ZNF83 ZNF831 ZNF841 ZNF845 ZNF846 ZNF853 ZNF862 ZNF875 ZNF879 ZNRF2 ZRANB3 ZSCAN30 ZSCAN31 ZSCAN32 ZSCAN9 ZSWIM8

Column: NIHMS977848-supplement-6.xlsx-Pure_Seminomas_to_PureEmbryonal-Unnamed_22; NIHMS977848-supplement-6.xlsx-Pure_Seminomas_to_PureEmbryonal-Unnamed_356
Caption: we defined a ranked series of miRNAs that distinguish seminoma, EC, and other NSGCTs (**Table S5**)
Genes (1390): AARD ABCA5 ABCA7 ABCB5 ABCC12 ABCC4 ABCD2 ABCD4 ABCG4 ABCG5 ABHD14A ABHD16A ABHD6 ABLIM3 ABRAXAS1 ACE ACOT12 ACTG2 ACVR1B ADAM23 ADAM32 ADAM8 ADAMTS14 ADAMTS19 ADAMTS8 ADAMTSL3 ADAMTSL4 ADCY1 ADD2 ADGRL1 ADTRP AFAP1L1 AFDN AGBL2 AGGF1 AGPAT4 AHI1 AHNAK AICDA AIM2 AJM1 AJUBA AK5 AK7 AKAP11 AKAP5 AKAP7 AKAP9 ALK ALKBH2 ALPK3 ALX4 ANAPC4 ANGEL1 ANKRD12 ANKRD2 ANKRD26 ANKRD36 ANKRD36B ANKRD52 ANO3 AP3B2 AP3M2 APC APCDD1 APH1B APLP1 APOL6 AQP6 ARHGAP21 ARHGAP28 ARHGEF1 ARID5B ARRDC4 ARVCF ASAH1 ASAP2 ASAP3 ASB2 ASB7 ASTN1 ASXL1 ATG2A ATG2B ATOH7 ATOSA ATP2A1 ATP2B1 ATP2B2 ATP4A ATP7A ATP8A1 ATP8B3 ATR ATRN ATXN1 ATXN7 B3GAT2 B3GNT9 B4GALNT1 BACH1 BAG3 BAHD1 BAIAP3 BAMBI BANK1 BBS10 BBS5 BCDIN3D BCL7A BEND4 BEND6 BICDL1 BICRAL BLK BLOC1S3 BLZF1 BMERB1 BMF BMI1 BNC1 BNC2 BNIP5 BRD10 BRSK1 BSN BST1 BTAF1 BTBD17 BTBD8 BTNL9 BTRC C14orf39 C15orf61 C17orf67 C19orf44 C1QL4 C1orf115 C22orf39 C5 C6orf163 C6orf52 CA13 CA3 CABYR CACNA1G CACNA2D2 CACNA2D3 CACNB3 CACUL1 CADM4 CALN1 CAMK2A CAMK2D CAMP CAPN13 CAPN14 CAPN3 CARD8 CARF CARMIL3 CATSPERE CATSPERG CBLB CC2D2B CCDC117 CCDC148 CCDC171 CCDC181 CCDC191 CCDC88A CCDC92 CCNG2 CCP110 CD160 CD164 CD19 CD200R1 CD207 CD226 CD28 CD33 CD38 CD3G CD40LG CD47 CD6 CD96 CDC42SE2 CDCA7 CDH12 CDH2 CDH24 CDK2AP1 CDK5R1 CDO1 CDX1 CDYL CEACAM6 CEBPA CELF6 CELSR1 CEP19 CEP290 CERS6 CES3 CETP CFAP161 CFAP20DC CFAP44 CFAP47 CFAP58 CFP CGB7 CHAT CHD6 CHD7 CHN1 CHN2 CHRFAM7A CHRNA10 CHST2 CIC CIMIP2B CIZ1 CLDN15 CLDN19 CLEC4D CLEC4F CLEC6A CLHC1 CLIC5 CLIP3 CLMN CNIH2 CNR1 CNTLN CNTN3 CNTN4 CNTRL COL17A1 COL22A1 COL23A1 COL6A6 COMMD3 CPAP CPEB1 CPEB3 CPLANE1 CPN1 CPNE9 CPS1 CRHBP CRTC3 CSAD CSGALNACT2 CSMD1 CSMD3 CSNK1E CSNK1G1 CSRNP2 CTAG2 CTXN1 CUL9 CUX2 CXCL9 CXCR4 CXCR6 CYP26B1 CYP2C8 CYP2F1 CYP2R1 CYP2U1 CYP46A1 CYP4X1 CYP7A1 CYS1 CYTH1 DACH2 DAPP1 DCAF4L1 DCAF4L2 DCAF5 DCANP1 DCHS1 DCLK2 DCST2 DCUN1D4 DDHD1 DDHD2 DDIT4L DDX4 DDX53 DDX6 DDX60 DEFB124 DEFB126 DENND4A DENND5B DEPDC7 DGAT2 DGAT2L6 DGKD DHFR2 DIP2A DISP2 DLK2 DMC1 DMRT1 DMXL2 DNAAF4 DNAAF9 DNAH1 DNAH10 DNAH5 DNAH8 DNAJC13 DNAJC22 DNAJC28 DNASE1L3 DNHD1 DNMBP DOCK11 DOCK8 DOK1 DOK3 DOP1B DPP10 DPY19L2 DPYS DPYSL5 DQX1 DRC2 DSG4 DST DTHD1 DUOX1 DUSP18 DUSP19 DUSP22 DVL3 DYRK1B DZIP1L DZIP3 EDAR EFCAB7 EFEMP1 EFHC1 EFNA3 EHD3 EID2B ELAVL2 ELL ELMO1 ELOVL3 ELOVL6 EML5 EML6 EMX1 ENC1 ENKUR ENTPD5 ENTREP3 EOGT EPB41L2 EPB41L4A EPHA7 EPM2A EPX ERCC6 ESPNL ESRRG ETV5 ETV7 EXD2 EXOC6 EYS FABP7 FAIM2 FAM117B FAM124B FAM135B FAM171A2 FAM186A FAM221A FAM222B FAM227B FAM47E FAM53A FAM53B FAM9B FARP2 FBLN5 FBXL2 FBXL20 FBXO10 FBXO41 FBXO43 FBXO45 FBXO46 FBXO6 FCHSD2 FCMR FCRL1 FCRL2 FCRL3 FCRL6 FCRLA FGD3 FGD5 FGF13 FGF9 FMN2 FMNL3 FMO3 FNBP1L FNDC5 FNDC7 FOCAD FOLR1 FOXD2 FOXI1 FOXO1 FOXR2 FRMD6 FRY FRZB FSD1 FSD1L FTHL17 FYB1 FYTTD1 G2E3 G6PC1 GAB2 GABRA3 GABRE GAL3ST1 GALC GALNT16 GARIN1A GAS2L1 GBA3 GCA GCAT GCK GCNT1 GCOM1 GDPD4 GET1 GFI1 GHRL GIP GKAP1 GLIPR2 GLIS3 GLRA2 GLYATL1 GLYATL2 GMPR GNA14 GNAO1 GNAT2 GNE GOLGA8A GPAT2 GPAT4 GPATCH11 GPHA2 GPR137B GPR151 GPR155 GPR161 GPR174 GPR18 GPR39 GPR4 GPR55 GPR61 GPR82 GPRASP1 GPRIN3 GRAMD1C GRAMD4 GRIN3A GRM1 GRM2 GSTA4 GXYLT1 GXYLT2 GYS2 GZMK H1-2 H2AC14 H2AC16 H2AC4 H2AC6 H2AC8 H2BC13 H2BC14 H2BC5 H3C1 H3C10 H3C3 H4C4 HABP4 HACD4 HCN1 HCN4 HDAC9 HDC HEATR5B HECA HECTD4 HECW2 HERC5 HERPUD2 HFM1 HGSNAT HHEX HIVEP1 HLCS HLF HMG20A HOXB7 HPCA HPD HPS4 HPX HSF2 HSPBAP1 HTR1B HTR6 HTR7 HUNK HVCN1 ICAM4 ID4 IER5 IFI16 IFIH1 IFIT5 IFNAR2 IFNG IFT172 IFT80 IGF1 IGIP IGSF22 IGSF5 IGSF6 IKZF1 IKZF2 IKZF3 IL12B IL16 IL18RAP IL22RA1 IL2RB INPP5E INPPL1 INSC INSM2 INSYN2B IPCEF1 IQCH IQCN IRF4 IRF9 IRGQ IRX1 IRX5 IRX6 ITIH4 ITM2C ITPRIP JCAD JOSD1 JUP KANK1 KANK3 KANK4 KAT2B KATNAL1 KATNBL1 KBTBD4 KCNA2 KCNA3 KCNB2 KCNC1 KCNH3 KCNH7 KCNIP2 KCNJ10 KCNJ12 KCNK10 KCNK13 KCNN3 KCNRG KCNS1 KCNV2 KIAA0319 KIAA0513 KIF21B KIF25 KIF26A KIF7 KIT KLF12 KLF7 KLHL15 KLHL24 KLK2 KLK5 KNTC1 KREMEN1 KSR2 L3MBTL2 LANCL1 LANCL2 LAX1 LBH LCLAT1 LCMT2 LCOR LDHAL6A LDLRAD3 LHB LHFPL2 LHFPL3 LIFR LIN7B LINGO2 LMO2 LNPK LOXL2 LPIN1 LPIN2 LRAT LRRC37B LRRC49 LRRC4B LRRC7 LRRIQ1 LUZP4 LY75 LY9 LYG2 LYST LZTS1 M1AP MACROH2A2 MAG MAGEA10 MAGEA4 MAGEA8 MAGEA9B MAGEB1 MAGEB16 MAGEB18 MAGEB2 MAGEC1 MAGEC2 MAGEC3 MANEA MAP1A MAP3K12 MAP3K19 MAP3K5 MAP3K8 MAP4K4 MAP7D2 MAPDA MAPKBP1 MAST1 MAST3 MATCAP2 MBP MCMDC2 MCOLN2 MDGA2 MEGF9 MEIOB MESP2 METTL4 MEX3A MEX3B MFAP3L MGAT3 MGAT4A MGAT5 MGAT5B MIA MIA2 MICAL1 MINAR1 MLLT3 MLNR MME MMP16 MMP2 MMP25 MNX1 MOB1B MRGPRX3 MRTFB MS4A1 MS4A12 MSC MSH4 MSL2 MSX2 MTCP1 MTMR10 MTMR3 MTMR7 MTURN MTUS2 MUC21 MUCL3 MVB12B MVK MYB MYCL MYH4 MYO15B MYO16 MYO3B NAA11 NAA40 NAB2 NABP1 NACAD NAIP NALCN NALF2 NANOS1 NANOS3 NAPSA NBAS NBPF11 NBPF14 NBPF15 NBPF3 NBPF9 NCK2 NCKAP1 NCOA6 NCOA7 NCR3 NECAB1 NEDD4 NEIL2 NEK1 NEK5 NELL1 NELL2 NENF NETO2 NEURL1 NEUROG1 NFASC NFIB NIN NISCH NKAIN2 NKAIN4 NKPD1 NKX2-2 NLRC5 NLRP1 NLRP14 NLRP9 NME9 NMUR1 NPBWR1 NPFF NPHP1 NPY1R NPY5R NR1D2 NR2C2AP NRCAM NRG2 NRG3 NRL NRXN2 NT5C2 NT5DC3 NTAN1 NTRK3 NUDT11 NUDT17 NUTM2A NUTM2D NXPH4 OC90 OPHN1 OPRK1 OR2B6 OR2C3 OR2L2 OR4F29 OR7E24 OSBPL3 OTOF OTUD3 P2RY10 P2RY12 P2RY13 P2RY4 P3H2 PABIR3 PABPC5 PACC1 PADI2 PAG1 PAK5 PALM3 PARD6G PARP15 PARP16 PASD1 PASK PBX2 PBXIP1 PCMTD1 PCSK1N PCYOX1 PCYOX1L PDCD1 PDCD4 PDE2A PDE3B PDE4B PDE8A PDPN PEX11A PFKM PGBD2 PGLYRP4 PHOX2A PHTF2 PIANP PIAS1 PIAS3 PIBF1 PIGH PIK3C2B PIK3CD PIK3CG PIK3R2 PIK3R3 PIP4P2 PIP5K1B PIWIL1 PIWIL4 PKD1L2 PLA2G2D PLB1 PLCD4 PLCE1 PLCG2 PLCXD2 PLEKHA1 PLEKHA2 PLEKHA7 PLEKHG4 PLEKHH1 PLEKHM3 PLPP4 PLXNA2 PNLDC1 PNMA8A PODXL2 POGZ PON3 POPDC1 POU2F2 PPARD PPARG PPFIA3 PPM1J PPM1M PPP1R13B PPP1R14C PPP1R18 PPP1R3B PPP2R5B PPP3CC PPP4R3C PPP4R4 PRAME PRCD PRDM1 PRELP PREX1 PRODH PROSER3 PRPH2 PRR15 PRR18 PRSS53 PSD2 PSD4 PSKH2 PSORS1C2 PTH2 PTH2R PTHLH PTK2B PTPN22 PTPN3 PTPRC PTPRS PTPRT PVRIG PXDC1 PXDNL PYHIN1 QRFP R3HDM1 RAB11FIP5 RAB29 RAB36 RAB4B RAB6B RAB6D RACGAP1 RAD51AP2 RAI1 RALGAPA1 RALGPS1 RANBP17 RAPGEF2 RAPH1 RARB RASD1 RASGRF1 RASGRP1 RASL10B RASSF2 RAVER2 RBL2 RBM11 RBM20 RBM24 RBM46 RBMXL2 RCBTB2 RD3 REC114 REDIC1 REM1 RET RETREG2 REV3L RFESD RFXAP RGL4 RGS20 RHD RHEX RHOBTB3 RIBC1 RIC8B RNASE10 RNF144A RNF146 RNF17 RNF180 RNF182 RNF214 RNF216 RNF43 RNPEP RORB RP1L1 RPL10L RPP30 RPRM RPS6KA3 RPS6KA5 RSPH10B2 RTBDN RTL4 RTN1 RTN4RL1 RUBCN RUSC1 S100A1 S100Z SACS SAMD11 SAMD5 SAMTOR SANBR SAXO2 SAXO5 SAXO6 SBK1 SCAMP5 SCAPER SCN11A SCN2A SCN8A SCPEP1 SCUBE3 SDC2 SEC16B SEC31B SECISBP2L SEMA4F SEMA4G SENP5 SERTAD2 SESTD1 SFI1 SFMBT1 SFR1 SFTPB SH2D1A SH2D4B SH2D6 SH3BGR SH3BP1 SHD SHE SHFL SHH SHOC2 SIAE SIDT2 SIGLEC8 SIK2 SIPA1L2 SIPA1L3 SIRAL2 SIRPG SIX2 SKAP2 SLA2 SLAMF6 SLAMF7 SLC12A5 SLC12A6 SLC17A7 SLC18A2 SLC22A5 SLC25A12 SLC26A3 SLC26A7 SLC28A3 SLC35A1 SLC40A1 SLC43A1 SLC45A3 SLC4A11 SLC4A8 SLC5A7 SLC60A1 SLC6A5 SLC7A4 SLC9A5 SLC9B2 SLF2 SLFN5 SLITRK2 SMAD3 SMAD9 SMARCA2 SMCHD1 SMPDL3A SNAP91 SNCA SNORC SNTN SNX1 SNX10 SNX31 SOAT2 SOCS4 SOSTDC1 SOX12 SOX17 SPATA31E1 SPATS2 SPDYC SPEF2 SPEN SPESP1 SPMIP4 SPTBN4 SPX SRD5A3 SRGAP1 SSUH2 ST3GAL3 ST6GALNAC1 ST6GALNAC3 ST7L ST8SIA1 STAC3 STAT1 STAT2 STIM1 STK31 STK36 STK39 STON2 STOX1 STRA6 STRADA STRIP2 STXBP5 STXBP6 SUFU SUGCT SUMF1 SUSD6 SV2B SYCP2 SYNM SYT16 SYT2 SYT9 SYTL4 SYTL5 SZT2 TAC3 TAGLN3 TAMALIN TANC1 TANC2 TAOK2 TAT TBC1D14 TBC1D20 TBC1D2B TBC1D5 TBL1X TBL2 TBPL2 TCAP TCHP TCL1A TCL1B TCP11L1 TDRD10 TDRD12 TDRD7 TDRKH TEAD2 TEDDM1 TENM1 TENT5C TEP1 TESPA1 TET2 TEX2 TFAP2A TFDP3 TGIF2LX THAP8 THEMIS THNSL1 TIFAB TLN2 TLR10 TLR6 TLX2 TMCC2 TMEM106B TMEM123 TMEM132A TMEM145 TMEM14A TMEM156 TMEM169 TMEM17 TMEM170B TMEM178A TMEM260 TMEM51 TMIGD2 TMOD1 TMOD4 TNFRSF13C TNFRSF19 TNFRSF25 TNPO2 TOX TOX2 TP53INP1 TPH1 TPTE2 TRAK2 TRAM1L1 TRAM2 TRANK1 TRAPPC6A TRAPPC9 TRAT1 TRIL TRIM13 TRIM17 TRIM2 TRIM6 TRPC5 TRPM6 TSEN34 TSHR TSHZ3 TSN TSPAN14 TSPYL6 TTBK1 TTBK2 TTC24 TTC28 TTC3 TTLL3 TUBA4B TUBB8 TUBGCP2 TUBGCP5 TUBGCP6 TUFT1 TULP4 TXK TXLNB TXNDC15 UBD UBE3B UBN1 UBQLN4 UBR1 UGT2B15 UHRF2 UNC45B UNC79 USP3 USP46 USP6 UTRN UTS2B VARS2 VASH1 VAV1 VMA21 VN1R5 VPS13A VPS37D VWA5B2 WASF1 WDR17 WDR35 WDR47 WDR62 WNK4 WNT2B XAGE1B XKR9 XRN1 YAF2 YPEL1 YPEL2 YPEL4 ZAN ZAP70 ZBBX ZBTB18 ZBTB21 ZBTB38 ZBTB39 ZBTB43 ZBTB44 ZC3H6 ZCCHC2 ZCWPW1 ZCWPW2 ZEB1 ZFP14 ZFP2 ZFP28 ZFP30 ZFP37 ZFP69B ZFP90 ZFTA ZHX1 ZHX2 ZHX3 ZMAT1 ZMIZ1 ZNF10 ZNF112 ZNF135 ZNF14 ZNF155 ZNF177 ZNF184 ZNF197 ZNF2 ZNF211 ZNF214 ZNF224 ZNF225 ZNF227 ZNF229 ZNF230 ZNF233 ZNF235 ZNF236 ZNF266 ZNF28 ZNF280C ZNF280D ZNF285 ZNF292 ZNF304 ZNF331 ZNF333 ZNF345 ZNF347 ZNF382 ZNF383 ZNF385A ZNF404 ZNF407 ZNF417 ZNF428 ZNF432 ZNF436 ZNF446 ZNF451 ZNF470 ZNF471 ZNF490 ZNF491 ZNF497 ZNF518B ZNF526 ZNF528 ZNF529 ZNF530 ZNF546 ZNF547 ZNF548 ZNF549 ZNF550 ZNF557 ZNF565 ZNF566 ZNF569 ZNF570 ZNF571 ZNF575 ZNF577 ZNF582 ZNF583 ZNF597 ZNF599 ZNF606 ZNF607 ZNF610 ZNF624 ZNF638 ZNF641 ZNF654 ZNF658 ZNF664 ZNF665 ZNF671 ZNF705A ZNF709 ZNF71 ZNF766 ZNF80 ZNF805 ZNF83 ZNF831 ZNF853 ZNF862 ZNF875 ZNF879 ZNRF2 ZRANB3 ZSCAN32 ZSWIM8
